Paper: PMC6230429
Source: Rummagene, which extracts columns of genes from supplementary tables. Genes are given as human symbols even where the study used another organism, and not in the table's order.

Column: 5789127.f1.xlsx-S1_upregulated_by_E2-Unnamed_1
Caption: Table S1: differentially expressed genes between 17β-estradiol (E2) and vehicle-treated (control) HepG2 cells, gene ontology (GO) biological process (BP) terms, molecular function (MF) terms, and Kyoto Encyclopedia of Genes and Genomes (KEGG) terms associated with upregulated and downregulated genes. Table S2: differentially expressed genes between estrogen receptor (ER) α agonist PPT and vehicle-treated (control) HepG2 cells, gene ontology (GO) biological process (BP) terms, molecular function (MF) terms, and Kyoto Encyclopedia of Genes and Genomes (KEGG) terms associated with upregulated and downregulated genes. Table S3: differentially expressed genes between estrogen receptor (ER) β agonist DPN and vehicle-treated (control) HepG2 cells, gene ontology (GO) biological process (BP) terms, molecular function (MF) terms, and Kyoto Encyclopedia of Genes and Genomes (KEGG) terms associated with upregulated and downregulated genes. Table S4: common differentially expressed genes of 17β-estradiol (E2), estrogen receptor (ER) α agonist PPT, and ERβ agonist DPN, comparing with vehicle-treated (control) HepG2 cells, gene ontology (GO) biological process (BP) terms, molecular function (MF) terms, and Kyoto Encyclopedia of Genes and Genomes (KEGG) terms associated with common upregulated and downregulated genes  Click here for additional data file
Genes (763): FXYD1, HID1, RTN4RL2, ARSI, CYP4V2, GRAPL, DNAJB13, BACE2, TFEB, CNNM1, LCK, CD24, MPZL2, GOLGA8K, PCOLCE2, RNF19A, NPTXR, MELTF, CELF5, TMC7, PPARG, TMEM45A, FST, TBXAS1, ARG1, ARRDC3, ZCCHC2, ARRDC2, RNASET2, PRR15L, ITGB2, PLG, CDCP1, C1orf162, DDR1, PAPSS2, SPATA31H1, GADD45B, KYAT1, GRAP, IGF2, VEGFB, GOLGA6L10, CARMIL2, SERPINE2, SLC11A1, KRT15, CP, TTLL3, FAM156B, INHA, SLIT1, TBC1D3, STK17A, PDE9A, CATSPER2, SCN1B, MPP2, IGF1R, ALPK2, PFKFB3, BSPRY, NOTCH1, RTN4R, LPIN3, GNB4, L1CAM, BPIFB1, GABRE, TUBB1, GPRC5A, MNMIP1, EGFL7, FXYD6-FXYD2, AMY1B, HPS3, CAMK2A, ATP6V0A4, ZBTB37, EFEMP2, ZBTB38, NRP2, CEMP1, ANGPTL2, GOLGA8J, SCARF1, C4B, MISP, CACNA1H, ACR, TFR2, LDLRAD1, BCL11B, B3GNT7, SLC7A10, PAQR5, PLGLB1, EPPK1, MATN3, SAA2-SAA4, N4BP3, SPAG4, UROC1, SLC19A3, APOA5, HR, CCR7, PGC, PLA2G2A, NR4A1, TMEM141, FBN3, PNCK, SORBS1, PPP2R5B, RBM44, HSPA1B, PRAG1, ZDHHC14, ZNF154, C3, COL2A1, CSTB, TINAGL1, EML2, SYNGAP1, MYOM1, PLXNA3, AKAP12, TICAM2, HSPA1L, S100A3, PAPPA, GALNT3, TMCC1, CTDSPL, MSS51, CLEC10A, PPL, TLR3, PLB1, FHDC1, SLC6A20, FLRT3, PTPRN, PLAC8, GPR146, LOX, TRAF5, EGLN1, TFF1, TRIM73, PRRG4, SERPING1, STC1, HGFAC, CYP1A1, TGFA, SOCS3, TRIM22, ANKZF1, PRR35, ZBTB42, MYO15B, EMP3, C7, PLEKHG2, PTPRH, CYP2D7, CFAP44, CFAP65, BPIFB2, FAM110C, CSGALNACT1, EPAS1, FOXD4L5, PPP1R13L, TMEM59L, PLIN2, HPR, ERO1A, DSCAML1, AMPD3, MIMS1, RGCC, GOLGA8R, CBX2, PLEKHA2, C4A, ZCWPW1, CABIN1, ABTB2, GC, SLC5A3, LPA, ZNF385A, BIRC3, VNN1, ZNF704, YEATS2, ATP1A1, ARFGEF3, GCNT1, CCDC191, ATM, SYT8, UPK1A, CRYM, ALDOC, EDN1, CD68, INHBB, DNM1, PDIA2, S100A6, PTHLH, HPN, AXL, CA12, SEMA3G, MEGF6, GATM, TRIM50, AMY2A, MRPS6, MTCL1, ANGPTL4, TNNI2, RFX3, RAPGEF1, HSPH1, SMIM3, SLC16A6, ADAMTSL5, MYEOV, IGFBP1, ADAMTS6, TPM2, INO80D, TGM5, RBM24, HK1, VEGFA, INS-IGF2, EBF4, MAFA, KDM7A, PKD1L2, PROM1, TFF3, BAGE4, ZNF460, ABCC11, MAML3, FGF11, SH3BP5, ADM, AKR1C2, DYDC2, HP, PTTG1IP, POFUT4, SPON2, PLGLB2, AMDHD2, CLDN14, TLE6, GOLGA8G, TMEM45B, SLC67A1, ZFHX2, BAGE, A4GALT, TMEM37, SHB, ABCA3, LGSN, ISM2, GAB2, ITIH1, FUNDC2, ARHGEF37, DIXDC1, ETS1, TNS1, LRP2BP, GPSM1, THBS2, G6PC1, CPT1A, SLC45A3, EEIG1, CACNB2, COL16A1, FOSL2, TNFRSF25, PPARGC1A, ETS2, FAM47E-STBD1, ADAM19, AGO2, DUSP8, SYT7, IRF7, REPS2, KATNAL2, COL7A1, AMY1C, RORA, CTSS, CEBPD, KLKB1, ABR, FGGY, SLC39A11, CA9, SRMS, CAVIN2, DSP, HCAR2, PXMP4, KLF11, GOLGA8H, CCDC68, GDNF, AKR1C1, SNCA, PAQR8, COXFA4L2, TRIM74, GTF2IRD2, KLF4, GTF2IRD2B, RNF128, MPPED1, PHF11, CRYBG2, IVNS1ABP, ZMYND15, SORL1, TBC1D3C, CCN1, CEMIP, APOL2, HSPA6, APOL1, TMEM74B, SLC51A, SEMA3A, GOLGA8S, PITPNM2, PTPRF, SHC2, GRB14, FN1, ZSCAN4, WDFY2, GOLGA8B, MUC13, CNIH2, CXCL16, CRYAA, HS3ST3A1, STON1, SLC4A11, DEPP1, BNIP3, SLC28A1, ARHGAP45, TAFA5, THNSL1, HIVEP2, ZNF395, KRT17, S100A16, LEAP2, IAPP, TGFB1I1, CD9, RHPN1, PIEZO2, AGPAT2, SERPINA3, RIN2, IFITM10, TMEM272, A1BG, PLOD2, TBC1D3H, LYVE1, ITGA2, RNF217, GYS1, IRX3, GDF7, CLMN, HAMP, DST, ONECUT1, EEF1A2, GOLGA8O, HAL, FBXO32, PTAFR, C1QL3, TMEM121, CFAP96, TBC1D3F, CDH4, SDK1, KCNJ5, STBD1, AFDN, PDGFB, DOCK6, NYAP1, APOL4, NMI, TNFRSF11A, PLXND1, CLTRN, GOLGA8A, DAND5, SECTM1, RASL12, PEG3, TGFB1, CCDC183, H2BC5, NAGS, ADAMTS16, CD109, GSDMB, A2ML1, KIAA0040, VWF, SIT1, B3GNT3, HSPA1A, NGFR, TMEM86B, PHKA2, IGFBP3, RASSF5, SRGAP3, GLP2R, MPZ, PALM2AKAP2, ATP8B3, TLR9, PPP1R3E, ATP2B2, TBC1D3B, LCN12, FARP1, NEGR1, BRSK2, TBX15, LMCD1, ICOSLG, TEX19, HNF1B, INSIG2, AMY1A, HSD17B2, PCSK5, SEC14L4, BCL6, LYG1, MAML2, SCN2A, AGAP2, EGFR, SRCIN1, TNFSF14, RNF213, SYT11, DNAH17, ZMIZ1, KDM3A, BAGE3, FSBP, TBC1D8, IGFBP2, GPR157, PLSCR4, SLC41A1, DRD4, GAREM1, PCK1, CITED2, LSAMP, ITIH4, FHIP1A, RNF183, EPS8L3, HRC, PGGHG, TMPRSS5, NIBAN2, PLEC, HCAR1, HCAR3, TMEM145, ATP10A, FHL2, BCL3, B4GALNT4, SLC4A3, PFKFB4, CDK18, FGF17, KCNC4, MYH3, SLC38A4, ANK1, UPK1B, DENND6B, SLC1A2, GJC2, MTMR11, LOXL2, ITPR3, DOK6, COL11A2, UCN2, INPP5D, F5, ENO3, MAFK, SYNGR3, S100A4, PDK1, UBA7, PLA2G4D, ITIH3, DYSF, ZFHX3, GMIP, UNC93A, JPH2, GLIS3, MAB21L3, PPP1R3C, ZFP36, DEGS2, APOC3, DBNDD2, FSIP2, SLC6A8, DNAJC12, ENG, HSF4, PGAM2, DUOX2, LPIN2, ANO7, DNAH1, RINL, ENTPD2, MUC5B, NR1D1, PRDM16, LRRK1, AHNAK2, TSHZ2, FBXL16, BHLHE40, EPO, SLC2A3, BRWD3, CCDC198, MOB3A, VILL, CREB3L3, SPMIP5, EMP1, ADGRD1, TNXB, PLXNB3, EFNA3, RIOK3, GOLGA8F, LCN15, CLIP2, ELF3, SLC6A14, TMEM184A, C8B, ATG16L2, SH2B2, UTRN, GBE1, SAA4, ZNF331, MFNG, CD3D, DIPK1C, ANXA13, NPNT, IER5L, LGI4, ADSS1, ZNF670, FSTL3, CEACAM19, PTGDR2, SERPINA12, BAGE5, DSC3, KCTD17, VSIG10L, ZHX2, EGLN3, CRYAB, GOLGA8T, SYBU, TUBA4A, KLF5, FETUB, CDC42BPG, FGL1, DMTN, STARD9, GALNT15, COL27A1, AMY2B, PRR23C, RGL4, WSB2, NFIL3, CDH5, SLC23A3, SLC5A5, RIMKLA, P4HA2, EPS8L1, PLCH2, CHRNA2, CEP250, APOBEC3C, CYP26A1, ABCA2, EHD2, ITGA10, MAPK13, NOL3, SERINC2, SHH, IFI6, VTN, POU5F1, WNT7B, NEURL2, NCMAP, FBXO2, DLG4, SERPINE1, NEB, FXYD2, IGLON5, NGLY1, TRPV4, C17orf67, ENO2, FOXP2, ZIM2, CAV1, C1QTNF1, IL11, PNPLA7, ATP1B2, DIRAS1, SYTL3, ABCA7, FAM13A, SCN3A, SAMD9, SEC14L6, AHSG, MXI1, DUSP1, SH2D3A, PPFIA4, PDE2A, OSBPL10, PRSS53, AGXT, C20orf202, EPHB1, CDKL4, ZNF22, CAPRIN2, BNIP3L, TMEM94, ZBTB20, BEAN1, ANKRD37, RELN, EIF4A2, S100A2, PDE4C, GBP2, SCN9A, GPR119, FBXO41, C4B_2, KANK1, SLC2A5, PERM1, GOLGA8M, TCAF2, ERGIC1, CTHRC1, SESTD1, FAM156A, SETBP1, MFAP2, ERRFI1, CHST15, DPYSL4, MAP3K8, KIF5A, RRAS, SBK3, PC, KCTD11, BIRC7, TMEM178A, EFCAB13, SLC43A3, SORBS3, SERPINA11, NDRG1, SIPA1, S100A14, F11, GAL3ST1, PALM3, LRRC25, AJM1, CTC1, CDHR3, SEMA4D, ADAMTSL2, ZNF862, TIMP3, SOX8, CCL26, TCP11L2, CSF2RA, TMEM229B, ASB2, RAPGEF4, PIM1, HILPDA, IL2RG, MGAM, IL12RB1, MARF1, CKMT2, TMEM140, SLC1A7

Column: 5789127.f1.xlsx-S1_downregulated_in_E2-Unnamed_1
Genes (355): SMCO4, KIF2C, BTN2A2, KIF18A, EML1, BEX3, OSBPL6, SCML2, DLGAP5, ZWINT, SLC26A3, SAMD5, ZNHIT2, C5AR1, COTL1, ASF1A, ACVR1C, SLC16A4, CDK1, MYH4, PCDH1, RCAN1, H2AZ1, SRA1, PLLP, STEAP1, SSTR1, FABP2, CKAP2, AURKB, CEP55, SCGN, CEP70, SCLT1, PTTG1, POLR3B, PBK, KIF4B, UGT2B11, ADH6, GINS3, ZBED3, HMGB2, TSEN15, UGT1A8, TXNRD1, COQ3, TACC3, AKIRIN1, AURKA, UGT1A4, PCK2, STK33, ANTXR1, PLK1, AKR1B10, GBP5, LCLAT1, LMNB1, HSPA12B, DPF3, BUB1, SHMT2, EGR1, HYLS1, NR1I2, ISX, TRAM1L1, PIF1, PIK3R3, ENPP4, CD302, KAZALD1, TMT1B, HMGN2, MELK, JCAD, GTSE1, LY75-CD302, ERP27, SLC4A5, NTN4, CCNF, CENPN, ABRACL, CENPE, FAM111A, CDCA4, FRMD4B, RUMY4, KIF21B, CKS2, PECR, CDC20, TOP2A, RACGAP1, FBXO5, SLC18B1, CENPK, UBE2S, BCAS4, EGR2, SPIN2B, EXO1, OSGEP, UNC5B, MB, DEPDC1, C3orf52, QPCT, EZH2, ULBP1, TRA2B, GALNT16, ADM2, H2AX, ALDH1A1, UGT2B4, STARD8, DNMT3B, SLC13A3, CCDC138, CDC25C, SOAT2, TINAG, GSTA2, GCNT2, KIF20A, DHRS2, KBTBD8, CCNB1, FAM43A, MNX1, OSR1, IMMP1L, MYO10, OLFML1, UGT1A5, ELOVL4, CDKN2C, EFHD1, SULT1E1, PRC1, ASNS, FAM151A, ZNF117, RRM2, PIN1, IFI30, UGT2B28, DAB2, ARV1, PCYT1B, IDH1, CCNA2, DYNC2H1, OIT3, MAGEH1, POC1A, C12orf75, BHMT2, CD163L1, DPF1, NCAPH, UGT1A1, CENPM, TRIB3, LCA5, CD14, AGMO, PNRC2, STMN1, SLC6A9, NUF2, MAF, SLC7A11, CENPA, CENPU, CAMKMT, ASB9, HTR3B, KIFC1, SLC6A2, DAO, SLC5A11, VSNL1, PSAT1, IGSF23, HMGN3, CDCA2, ANTXR2, NUSAP1, TRIP13, TPX2, NAP1L5, CENPL, RDH5, NDC80, GLRB, DCDC2, GPAM, DTX4, MRAS, PDGFD, COPZ2, PRADC1, PGLYRP2, CDCA8, SESN2, RUMY3, SUOX, RUMY2, OGFRL1, ARHGAP11A, DLX1, NUP35, PRR11, NEK10, SERPINB8, SLIT2, SLC7A9, CRIPTO3, PIMREG, NIBAN1, CLDN19, MMP2, ERV3-1, TUSC3, KIF14, ADAP2, UGT1A3, MYH2, SH3BGRL, HMGB3, HJURP, CYP4F2, CPN2, C4orf46, UGT1A10, BIRC5, CRIPTO, SAMD15, ANKRD39, CTH, PKDCC, ST3GAL5, ADH4, ARHGAP10, C1orf53, TK1, PLA2G12B, SLC6A4, KLHDC7B, CCL16, FAT4, PARPBP, CEP128, DPEP1, GCNT3, ASPDH, DNAAF4, UGT2B10, RUNDC3B, XXYLT1, CKAP2L, MEP1A, TROAP, KIF4A, DPYSL3, GPD1, ASB4, FMOD, TECTB, FAHD2B, REEP4, GLDC, SESN3, PAK6, TBC1D7, MAP2K6, HMMR, E2F7, IGFBP7, BEX1, SGO2, DDIAS, MYBL2, GPR39, AKR1D1, COL5A2, NCAPG, CIMIP2A, CSTF2, BPGM, SMPDL3B, OSBPL1A, CAPN5, CLDN2, SKA1, ARMH4, MEF2B, UGT1A9, PDGFC, MB21D2, CDC25A, PLGRKT, SOWAHB, UGT1A6, IL15, GLCCI1, PMCH, PECAM1, GSTA1, CHST9, NEK2, KIF11, DNPH1, UBE2C, TTK, SYPL2, MAP1LC3B, DGAT2, RAD51AP1, HKDC1, CYP4F11, CENPW, PPARGC1B, IRAK1BP1, SLC16A10, KIF23, RUMY1, DKK4, PHGDH, LGALS2, MSRB3, LRR1, RBP2, LAMP3, CXCL8, UPK3A, NEXN, OIP5, SLC49A4, ITGAE, RHOD, ZNF80, CCNB2, CDCA3, DDC, FEN1, JAM3, UGT1A7, MTHFD2, SLC2A9, PHTF2

Column: 5789127.f1.xlsx-S2_upregulated_by_PPT-Unnamed_1
Genes (214): DNAJC10, MYCL, ADGRG3, LCN2, HSPA5, C5AR1, SEL1L3, P2RX5, TYMP, UCP2, PREB, NUDT18, PDLIM3, MANF, RHOQ, MYOM3, KIF26B, MSTO1, KRT17, TM4SF19, MRNIP, NPDC1, SERPINB8, RPL22L1, SLC16A6, SLC22A15, CTHRC1, MSANTD3-TMEFF1, S100A16, CDH15, KCNMB3, EFHD1, TMEM54, NUCB2, MAP1B, PTRH1, SOX4, FICD, PRSS8, SLC17A2, CDKN2B, AMY1B, NIBAN1, GCLM, TGFB1I1, VGF, NCF2, CYP4F11, SETD7, CCPG1, HYOU1, BICDL1, SERPINE1, GAB2, AQP3, ITGA2, RBPMS2, S100A11, TRPV2, AKR1B10, PALM2AKAP2, TXNRD1, BEAN1, GCLC, LIF, FAM47E-STBD1, SLC16A5, FIGNL2, AMY1C, AKR1C2, LURAP1L, AHNAK2, CYP24A1, LRRC75A, NLRC4, ARRDC3, RASD1, KIF5C, MAPK8IP2, PANX2, GPR83, CD22, NRCAM, NABP1, LRP8, MGST1, METRNL, AGR2, SSTR5, KCNC4, NOS3, BHLHA15, AKAP12, EPHB1, PFKP, COL16A1, AKR1B15, IL11, HID1, MEGF6, AOX1, BEX2, STBD1, PTHLH, LIPG, CYP19A1, RGCC, IVNS1ABP, SH2D5, OSCAR, KLHDC7B, ARFGEF3, NES, PNMA6A, DST, SRXN1, SPSB1, AMY1A, CACNA1H, CPLX2, CATSPER2, SPATA31H1, LAMP3, RAB39B, S100A14, FST, SLC3A2, SYNGR3, CPLX1, ERICH2, HAMP, RTN4R, KLF2, PEAR1, TAGLN, SLC20A1, FNDC4, SLC16A9, FCHO1, MEI1, GPSM1, SLFN5, ERO1B, GALNT7, B4GALNT1, ZFHX2, DYNC2H1, FBXL16, CLCF1, JAG1, TTLL7, SLC22A4, CAVIN4, WARS1, GPCPD1, EIF4E3, SFN, F2RL1, C17orf67, PHLDA2, CACNG4, ZNF165, KIAA0040, RBM24, AAK1, GMPPB, TUSC3, GPR143, NAGS, SPP1, PAEP, ATG9B, IL21R, BIRC7, ITGAX, IL6R, AREG, PGGHG, FUOM, AQP8, MIOX, ZFAND2A, VNN1, RENBP, DEPP1, AKR1C1, TMEFF1, IGFBP1, IBTK, KCTD17, LGALS3, SV2A, TGM1, ABLIM3, ST6GALNAC4, TTC39A, DNAJB9, TIMP1, ALDH1L2, SDF2L1, AMZ1, NPAS1, IL17B, PAQR5, PALLD, PLAC8, ABCC3, P2RX1, AKR1C4, RASSF6, PERM1, AMPD3, EMILIN1, ATP6V0D2

Column: 5789127.f1.xlsx-S2_downregulate_by_PPT-Unnamed_1
Genes (371): SMTNL2, SSC4D, C8B, TMPRSS6, ESCO2, ACSM2B, SESN3, SGO2, C7, IFIT1, TAS1R1, FXYD2, CKB, ST14, MCM2, RPS6KA5, SCGN, CDK1, KIF22, ASF1B, NAT8, PRR11, SPTLC3, GALNT16, PGC, FANCB, RBP2, ZNF695, SLC22A17, C1orf116, PLEKHB1, ITIH1, MYH4, UGT1A6, PGLYRP2, PDZK1, ORC1, C6, NUF2, FBXO43, ASB9, CDT1, PAK6, TACC3, SCARA3, FAM111B, ADGRV1, CCNF, HEPN1, RAB17, ERCC6L, MATN3, CYP17A1, PMCH, CDC45, NFE2, PRCD, CHEK1, TINAGL1, ATL1, UBE2C, MCM5, KIF20B, ERP27, TCF19, KAZALD1, KLB, SLC38A11, KIF11, AKR1D1, ACSM3, SACK1D, ANLN, RTKN2, KIF4A, TRIM22, BCAM, TNFRSF19, TGFBR3, ANGPTL4, F13B, NAALAD2, CCL20, PLK4, CDCA2, SLC2A3, DPF3, GIMAP2, SORBS1, MYH1, ZP3, HEPACAM, BUB1B, CD74, ARHGAP24, HP, UGT1A9, ACSL6, HMMR, PCYT1B, KLHDC7A, SLCO2B1, MELK, DKK1, LGALS2, DLGAP5, ARHGAP33, APOA4, SERPINI1, TICRR, DOCK8, MAGED1, DDIAS, STMN1, DEPDC1, KIF14, SLC22A7, GAS2L3, OLFML1, DAO, CDC25C, AQP4, KIFC1, CLDN2, SOX6, MCM10, MAD2L1, PSMB9, STARD8, UNC5CL, UPK3A, IHH, SLC26A3, SERPINA4, CDCA4, CDC20, TGFB3, ELOVL4, MKI67, NOX1, PAIP2B, DSCC1, NCAPH, CDCA8, UBD, GBP1, EXO1, IL1R2, SHC3, LGR5, BRIP1, PTTG1, BPIFB1, UBA7, CHAF1A, VSNL1, CTSV, PTGDR2, NOTUM, SERPINA11, RMI2, MBOAT4, CYGB, ARMH4, GSN, CDCA7L, CLSPN, UCP1, SKP2, CYP8B1, KIF15, PCDHB8, CENPF, CDKN3, SLC5A9, SLC2A14, E2F7, CENPA, UGT2B10, CCNA2, AURKA, CDCA3, HTR3B, C8orf58, CHST9, SPARC, RHBDL2, DIO1, AURKB, VAV3, BUB1, DCDC2, CPB2, CGN, UGT1A1, KIF23, TMEM107, HPX, SSTR1, SLC29A4, DLX4, PLK1, CLUL1, CDH16, DTX4, GATA6, TOP2A, RACGAP1, CENPW, UGT1A7, PIF1, PDGFRL, ANGPTL3, NYNRIN, ZNF385B, BCAS1, ERAP2, PRC1, RUMY1, LPAR6, UGT1A5, HAVCR1, MBL2, ARHGAP11A, ESPN, ART4, MTBP, LCN15, PAG1, OIP5, FXYD6-FXYD2, ATAD5, ACVR1C, SERPINA7, BAAT, ENPP2, TPX2, MND1, LACTBL1, MNS1, E2F1, SERPINA5, SMC4, KIF20A, UGT1A10, ACSM2A, GSTM2, ANXA13, KCNJ10, CCNB1, NUSAP1, AMOT, SETBP1, PDE3A, PBK, CD83, TUBB1, TCAF2, MYBL1, PCNA, HOXD1, CDKN2C, SOWAHA, TRPV4, PSRC1, MAGEH1, HJURP, SLC6A14, CKS2, VWA1, PPP1R1C, GINS2, RMDN2, CENPU, GLCCI1, CDCA5, PLPPR1, COL5A2, SULT1E1, TP73, FAM3B, CENPE, DPEP1, MB, CHRNA2, PIMREG, TTK, ZNF367, FAM151A, UGT2B11, NDC80, ACY3, SKA3, CORIN, SGO1, E2F8, ZWINT, CFI, FAM43B, RRM1, UHRF1, TK1, KIF4B, DGAT2, RAD51, RAD51AP1, GTSE1, BLM, TNFSF14, ACBD7, PCLAF, HMGB2, SOWAHB, UGT1A8, RHOJ, TSPAN8, CADM1, DHRS2, UNC93A, TEDC1, SKA1, UGT1A4, ELMO1, MEP1A, TMPRSS2, PPP2R2C, CKAP2L, CA9, CEP128, SOAT2, DGKK, DTL, NCAPG, BIRC5, FGFR2, RNF43, MYBL2, PFKFB3, RRM2, HMGCS2, CIT, TYMS, NPNT, SPAG5, NEK2, C8A, SLC13A3, CLDN19, CDHR5, RDH5, CCNB2, SERPIND1, EEIG2, LMNB1, VAMP1, FBLN5, SCN1A, ODAM, FOXM1, IGSF23, ANGPTL1, CST3, DIAPH3, IGDCC3, UGT1A3, DDB2, KIF2C, CYP7A1, KIF18A, FANCD2, CSRP2

Column: 5789127.f1.xlsx-S3_upregulated_by_DPN-Unnamed_1
Genes (222): CYP24A1, ATP6V0D2, PAQR5, ESAM, SLC38A6, IGDCC4, FNDC4, CD9, TAGLN, IGFN1, TTC9, VWA5A, UCP2, AQP3, JAG1, NABP1, IGFBP1, TMEM71, HSPB8, GPR83, NCF2, CNTNAP3B, DNAJB9, RGS10, CDKN2B, ETS1, AMZ1, SOX4, IL11, LGSN, S100A14, NES, ALDH1L2, LYVE1, RRAS, C8G, BICDL1, DUSP18, TNS1, CD22, DNAJC10, SLC16A9, ACE, AKR1C4, GOLM1, NLRC4, PFKP, FST, SERPINE1, ATP10A, PEAR1, TNFSF9, KLF2, HBEGF, RBPMS2, FHL2, LIMS2, TGFB1I1, BEAN1, SETD7, TIMP1, AKR1B10, CYP2S1, RAB3B, ADRA1D, MSN, CORO2B, KRT17, AMPD3, KIF26B, KIAA0040, PLEKHH2, VGLL3, SPATA31H1, KIAA0319, MAP1B, LILRA2, CLVS1, GCLC, DUSP5, GCKR, METRNL, SEL1L3, ARFGEF3, ITGAX, PCDH1, ATG9B, PERM1, EMILIN1, CLCF1, F2RL1, SLC22A11, EGFR, FAM47E-STBD1, AGR2, ROBO4, AKAP12, TM4SF19, TREM1, VGF, RHOQ, AKR1B15, TXNRD1, GCLM, CSGALNACT2, PALLD, FIGNL2, AXL, B3GNT3, TTC39A, S100A16, TUSC3, RBM24, OSCAR, KCTD17, P2RX5, SH2D5, CAPN2, DIPK1A, LRP10, CD109, OLAH, BMP6, CTHRC1, MSANTD3-TMEFF1, FGD5, TMEFF1, PDGFB, ST6GALNAC4, MICAL2, NNMT, C11orf96, BIRC7, IL6R, TSPAN31, ASPH, TNFSF10, DEPP1, ADGRF4, SLC39A11, IBTK, SLC16A6, LRRC75A, NUDT18, ANXA3, GBP2, PALM2AKAP2, TRPV2, ZFHX2, SFN, CYP1A1, TICAM2, NOS3, CREB5, LIF, SPINT1, EGLN3, S100A11, SLC35E4, SLFN5, IGFBP3, STBD1, SLC9A2, CCPG1, ITGA3, ABCC3, ANKRD1, EIF4E3, GULP1, JCAD, SBK3, PROCR, VNN1, RASSF6, RGCC, FICD, GPSM1, SERINC2, C5AR1, AKR1C2, LURAP1L, ERO1B, RETREG1, VSIR, SRXN1, TMEM54, CCN1, PAEP, TTLL7, TMEM92, TCP11L2, SPOCD1, GMFG, ARRDC3, B4GALNT1, HID1, ITGA2, DAPK2, DYNC2H1, SERPING1, LGALS3, SOCS3, LAMP3, SLC22A4, CACNG4, PTHLH, DOCK11, MEI1, ABLIM3, CACNA1H, GPCPD1, NPAS1, AKR1C1, LIPH, AOX1, NIBAN1, EPHB1, PNMA6A, PANX2, NRCAM, RASD1, MAP2

Column: 5789127.f1.xlsx-S3_downregulated_by_DPN-Unnamed_1
Genes (245): GINS2, CDC25B, CHST9, MYBL2, KIF20A, KIF15, SCGN, NOTCH1, CTSV, PAK6, IL15, LARGE2, ESCO2, PCYT1B, JDP2, CCNF, HSD11B2, CCDC150, STMN1, FANCD2OS, MAD2L1, RARRES2, CDCA2, KIFC1, NEIL3, CRIPTO3, LIG1, ANGPTL1, AGMO, E2F1, RUMY1, TMEM150B, RMI2, ZNF80, GPHA2, RPS6KA5, CDC25C, DBP, KIF23, HMMR, CDCA8, DDB2, PDE3A, NCAPH, CENPA, ENKD1, ELMO1, NUSAP1, SACK1D, CENPU, SSC4D, FBLN7, TROAP, ERN2, INCENP, BRIP1, E2F7, FGFR2, VRK1, MELK, ERP27, DSCC1, POLQ, BUB1, PCLAF, DTL, GBP5, RTKN2, RUMY2, KIF11, RBP2, NEK2, TRAIP, FBXO5, FCGBP, ESPL1, MED30, ACSM2B, GINS3, RACGAP1, CCNB1, CREB3L3, CD74, TP73, TEDC1, ACVR1C, CHAF1A, AURKA, TESK2, RUMY3, DAO, UBE2S, GINS1, ASF1B, ICAM4, CDC45, PIF1, TPX2, KIF2C, CDCA3, CDT1, MYBL1, PIMREG, UPK3A, BIRC5, ZWINT, IQGAP3, MYH1, RAD51, TJP3, NDC80, KIF18B, MYH4, SKA3, MCM10, KIF22, PSRC1, DDIAS, CDCA5, MKI67, FKBPL, CKAP2L, SULT1E1, PLK1, NCAPG, BCAM, POC1A, CENPM, CCNB2, NUF2, CKB, SCN1A, MCM5, CYP17A1, CIP2A, SMTNL2, PRC1, ERCC6L, SUV39H1, CDKN2C, SHCBP1, HSPA12B, ACSM2A, POLE, CRIPTO, ARHGAP11B, CKS1B, FOXM1, NASP, ASPM, TACC3, BLM, SMC4, RUMY4, PLK4, CARD9, SKA1, HJURP, SMC2, AKR1D1, STIL, SSTR1, TICRR, SPAG5, CENPE, PBK, PMCH, CEP55, SAPCD2, UBE2C, ZNF491, TOP2A, SNRPF, PRR11, CDCA4, PDZK1, PARPBP, CDC20, TCF19, CRIP1, LMNB1, IGSF23, BUB1B, ZP3, NECTIN4, CENPF, ACY3, DIAPH3, TTK, PON1, CDK1, RCOR2, MND1, PTTG1, CCNA2, DLGAP5, PPIH, TECTB, EXO1, MTBP, ARHGAP11A, NYNRIN, PGC, CYGB, UHRF1, CLSPN, SGO1, KIF20B, SPDL1, CENPW, CDKN3, DEPDC1, POLD1, FAM111B, TK1, MCM7, FAM151A, OLFML1, HMGB2, FBXO43, RAD54L, SOWAHB, RHBDL2, DHRS2, RAD51AP1, GLP2R, FANCD2, KIF18A, E2F8, ANLN, OIP5, KIF4B, ORC1, AURKB, HTR3B, GTSE1, LRP2, KIF14, RRM2, ODAM, KIF4A, CORIN, MCM2, CIT, CEP128

Column: 5789127.f1.xlsx-S4_upregulated_by_E2_PPT_DPN-symbol
Genes (36): SPATA31H1, RBM24, FAM47E-STBD1, PAQR5, PERM1, HID1, AKR1C2, SLC16A6, AKAP12, RGCC, BIRC7, STBD1, AKR1C1, BEAN1, AMPD3, EPHB1, IL11, S100A14, CTHRC1, ITGA2, CACNA1H, ZFHX2, S100A16, IGFBP1, ARFGEF3, PTHLH, GPSM1, KRT17, SERPINE1, PALM2AKAP2, DEPP1, KCTD17, VNN1, TGFB1I1, FST, ARRDC3

Column: 5789127.f1.xlsx-S4_downregulated_by_E2_PPT_DPN-symbol
Genes (91): LMNB1, ACVR1C, OLFML1, CCNF, RAD51AP1, CCNA2, PTTG1, RACGAP1, TK1, CDC25C, CDCA4, CENPU, MELK, SCGN, CDK1, KIF4B, PBK, CDKN2C, MYBL2, PCYT1B, SOWAHB, CENPE, BIRC5, NCAPH, MYH4, DEPDC1, KIF2C, OIP5, DAO, NUF2, RRM2, PMCH, AURKA, CDCA2, HMGB2, CENPW, RBP2, CDC20, PAK6, KIFC1, IGSF23, TACC3, DLGAP5, KIF4A, NDC80, PRR11, CDCA8, TPX2, PLK1, NEK2, CEP128, SKA1, RUMY1, ERP27, TTK, ZWINT, SSTR1, TOP2A, BUB1, CENPA, KIF14, NCAPG, GTSE1, ARHGAP11A, HTR3B, PIMREG, CCNB1, KIF23, KIF18A, FAM151A, AKR1D1, CDCA3, STMN1, KIF20A, PRC1, CHST9, CKAP2L, EXO1, E2F7, AURKB, DHRS2, UPK3A, HMMR, SULT1E1, DDIAS, KIF11, CCNB2, NUSAP1, PIF1, UBE2C, HJURP
